Paper: PMC12373502
Gene lists read by software from the paper's tables and supplementary files (Rummagene). Names were converted to human gene symbols, whatever the organism studied; row order is not kept.

Column: 41565_2025_1922_MOESM3_ESM.xlsx-Supplementary_Table_7-Unnamed_9
Genes (51): THBS1, IGF1, THY1, PECAM1, L1CAM, TNFSF12, AGRN, IL1A, ICOS, CD80, PTPRM, CD226, MPZ, TNFSF10, CRYGC, SEMA3F, PDCD1LG2, CD86, KLRK1, TNFRSF4, CALCR, SPP1, TNFRSF9, LCK, CD34, IL6, F11R, CD274, EGF, TNF, APP, PVR, SELL, TNFSF11, KIT, RNASE2, CD96, OSM, CDH5, MIF, VEGFA, NCAM1, FLT3, VWF, CD48, PTPRC, SELPLG, FN1, PROS1, ESAM, NAMPT
